Gene lists read by software from the paper's tables and supplementary files (Rummagene). Names were converted to human gene symbols, whatever the organism studied; row order is not kept.

Genes (190): ABCC11, ACSL6, ASIC4, ATP13A4, BARHL1, BARHL2, BHLHE22, BMP8A, CACNA1E, CACNG2, CACNG3, CACNG4, CALB2, CAMK2B, CARTPT, CASQ2, CBLN1, CDH20, CDHR2, CDK5R1, CGA, CHAT, CHRM1, CHRM2, CHRNA4, CHRNB2, CHRNB3, CLSTN2, CNGA3, CNR1, COL3A1, CPE, CPEB3, CPLX2, CPLX3, CPNE6, CRHR1, CX3CL1, CXCR4, DCC, DGKG, DGKI, DIO3, DMTN, DNM3, DRD1, DRD2, ENPP2, ESAM, ESRRB, FAIM2, FFAR4, FGF13, FLRT1, GABRA2, GABRA4, GABRG3, GATA3, GNAO1, GPR12, GPR68, GPR88, GREM2, GRIA4, GRIN1, GRIN2B, GRM1, GRM3, GSX1, HBEGF, HCRT, HRH1, HTR3B, IGF1, IL22, IRX3, KCNC2, KCNH1, KCNIP1, KCNIP4, KCNJ16, KCNJ6, KCNJ9, KCNK3, KCNK4, KCNMB2, KLHL41, LBX1, LGI1, LHX1, LIN7B, LMTK1, LRRTM1, NALCN, NEFL, NEGR1, NEUROD2, NGB, NKX6-1, NLGN3, NMUR2, NPPA, NR2E1, NR4A2, NR4A3, NRG2, NRG3, NRXN1, NSG2, NTN1, NTN4, NTRK2, OLFM4, OR51E2, P2RX6, PALM, PAX2, PAX6, PCLO, PCSK1, PIRT, PITX2, PLCB1, PLCD4, PLCE1, PLXNA2, POU3F2, POU4F1, PPARG, PPARGC1A, PRKN, PROX1, PTPRN2, RAPGEF4, RARB, RCAN2, RELN, RETREG1, RGS6, RNF180, RUFY3, RYR3, S100B, SCN2A, SCN2B, SCN7A, SEPTIN5, SEZ6, SHC2, SHH, SLC16A6, SLC1A2, SLC1A4, SLC32A1, SLC40A1, SLC46A3, SLC5A7, SLC6A11, SLC8A3, SLIT2, SLITRK6, SMARCD3, SNAP25, SNCA, SNTG1, STX1B, STXBP1, SYN1, SYNGR1, SYNPR, SYT1, SYT4, SYT5, SYT7, TAC1, TAS2R19, TENM4, TFAP2E, TGFB2, TIGIT, TLR9, TMC2, UTS2, VPS9D1, WLS, WNT5B, WNT9B, ZBTB7C, ZFPM2, ZNF536
Column: mmc2.xlsx-Table_S1A-Unnamed_59

Genes (181): ABCC9, ACSL6, APC2, ATP6V0E2, BCAN, CACNG1, CACNG2, CADM1, CALY, CARTPT, CASQ2, CD163, CDH11, CDK5R1, CHRM2, CHRM5, CHRNA2, CHRNA6, CHRNB2, CNGB1, CNR1, CNTFR, CNTN1, CPE, CPLX1, CPNE6, CRH, CX3CL1, DCC, DLL4, DMRTA2, DNM3, DRD1, DRD2, DRD5, DSCAM, DUSP26, EBF3, EPHA3, ERBB4, ERC2, ESRRG, FFAR4, FLRT3, GABRA1, GABRA3, GABRA6, GABRR1, GLRA1, GNG2, GNG3, GPM6A, GPR37L1, GPR68, GRIK1, GRIK2, GRIN2B, GRIN3A, GRM7, HES5, HEY1, IRX1, KCNB1, KCNB2, KCNIP1, KCNIP4, KCNJ16, KCNJ2, KCNK4, KCNK9, KCNMA1, KCNQ3, LHX1, LHX2, LHX5, LIN7B, MAB21L2, MAP3K13, MMD2, NDRG4, NEURL1, NEUROD1, NEUROD4, NEUROG1, NLGN3, NOG, NOVA1, NR2F1, NR4A2, NRCAM, NRXN1, NRXN2, NTN1, NTRK1, OCM, OMG, ONECUT2, OPRL1, OPRM1, P2RX6, PALM, PAX2, PAX6, PAX7, PCDH15, PCDH8, PCLO, PDE1C, PEX5L, PFN4, PIK3R1, PLA2G5, PLCE1, PLXNA4, PLXNC1, POU4F2, PPARG, PPP2R5B, PRKCE, PRKN, PROX1, PTGER3, RAPGEF4, RASGRP3, RXFP3, S100B, SCGN, SCN1A, SCN2B, SCN3A, SCN7A, SCN9A, SEPTIN5, SEZ6L, SGCD, SGCZ, SHH, SHOX2, SLC16A6, SLC17A6, SLC18A3, SLC1A3, SLC26A1, SLC30A10, SLC30A8, SLC32A1, SLC40A1, SLC5A7, SLC7A4, SLC9A6, SLIT2, SNAP25, SNCA, SPOCK1, SPOCK2, SRCIN1, STMN2, STXBP1, SYN1, SYN2, SYT11, SYT4, SYT7, TAC1, TBX2, TF, TGFB2, TH, TIGIT, TLR9, TNC, TNR, TRHR, TRPC7, TRPM8, ULK2, VAMP2, VGF, VSX2, WNT7A, ZEB2
Column: mmc2.xlsx-Table_S1A-Unnamed_60

Genes (182): ABCC9, AKAP6, ARID5B, ASIC4, ATXN1, BCAN, CACNA1C, CACNG4, CAMK2A, CBLN1, CDH13, CDH8, CGA, CHRM2, CHRM5, CHRNA4, CHRNB2, CHRNB3, CNGB1, CNR1, CNTN1, CNTN2, COL3A1, CPLX2, CPNE6, CRH, CRHBP, CRHR1, CSPG5, CTNNA2, CTSS, CYP1A1, DCLK2, DCX, DGKI, DNER, DNM3, DRD2, ELAVL4, ENPP2, EPHB3, FLRT1, FOXA1, GABBR2, GABRA2, GABRA4, GABRB1, GFRA1, GLRA1, GLRA3, GPR21, GPR6, GRIA1, GRIK1, GRIN1, GRM7, HCRT, HEY1, ID4, KALRN, KCNB2, KCNJ3, KCNK10, KCNK3, KCNK9, KCNMA1, KCNMB2, KCNQ3, KIAA0319, L1CAM, LDLRAD4, LGI1, LHX2, LRRTM3, MAP3K13, NCS1, NEURL1, NEUROD2, NEUROG1, NFASC, NFIX, NLGN3, NPPA, NR4A3, NRG1, NRG2, NRG3, NRGN, NRSN1, NSF, NTN1, NTRK2, OCM, OMG, OPRL1, OPRM1, P2RX6, PAK3, PAK6, PALM, PAX2, PAX6, PBX3, PCP4, PLCB1, PLXNA2, PNOC, PPARG, PRSS56, PTGER3, PTPN5, PTPRM, RAPGEF4, RASGRF1, RASGRP3, RBFOX1, RBP4, RELN, RHCE, ROBO2, RUFY3, RXRG, RYR3, S100B, S1PR1, SCHIP1, SCN1A, SCN2A, SCN3A, SCN3B, SCN7A, SCRT2, SDC3, SEMA3C, SEMA3E, SGCG, SHC2, SHISA7, SIAH3, SIX3, SLC16A14, SLC1A3, SLC1A4, SLC22A4, SLC26A1, SLC40A1, SLC45A1, SLC6A17, SLC8A1, SLC9A6, SLITRK3, SMPD3, SNAP91, SNCG, SNPH, SPOCK3, STXBP1, SYBU, SYN2, SYNPR, SYT1, SYT5, TBX2, TENM4, TF, TFAP2B, TGFB2, TH, TLR9, TLX3, TMC2, TNR, TRH, TRIM9, TRPC3, UTS2, VAMP2, VAX2, WNT4, WNT5B, WNT7A, WNT7B
Column: mmc2.xlsx-Table_S1A-Unnamed_61

Genes (183): ATP13A4, BACE1, BARHL2, CACNG1, CAMK2A, CAMK2B, CARTPT, CDH19, CHL1, CHRM5, CHRNA2, CHRNA4, CHRNB2, CHRNB3, CLSTN2, CNGA3, CNR1, CNTN4, COL3A1, CPE, CPLX3, CRH, CRHBP, CRHR1, CSRNP3, CTNND2, CYP26B1, DCC, DGKI, DLG2, DLL4, DNASE1L2, DRD5, DRGX, EPHA10, EPHA5, EPS8, ERC2, FAM107A, FBLN5, FGF13, FGF9, GABRA1, GABRA3, GABRA6, GABRB2, GLRA2, GNG3, GPR12, GRIA2, GRIN1, GRIN2B, GRM1, HBEGF, HCRT, HPCA, HTR2A, IL1RAPL1, IRX3, IRX5, KALRN, KCNA2, KCNH3, KCNIP4, KCNJ5, KCNK10, KCNMA1, KCNMB2, KCNQ3, KCNS2, KIAA0319, LHFPL5, LHX1, LMO2, LMTK1, LRRTM1, MAPK8IP2, MSTN, NCS1, NEURL1, NEUROD4, NEUROG1, NLGN3, NOG, NR2E1, NR2F2, NR4A2, NR4A3, NRG1, NRXN1, NRXN3, NTN1, OMG, OPRL1, OPRM1, OR1F1, P2RX6, PAK3, PAK5, PAX3, PAX6, PCDH9, PCLO, PCP4, PDE4B, PEX5L, PIK3R1, PLCL1, PLXNA2, PNOC, POU3F2, POU6F2, PPARG, PRKCE, PRKN, PTGDS, PTGER3, PTPRM, PTPRO, PTPRR, RCAN1, RELN, RGS6, RHCE, RIMS1, ROBO2, RPE65, RYR3, S100B, SCHIP1, SCN1A, SCN2A, SCN2B, SCN7A, SCN9A, SEMA6D, SIDT1, SIX2, SIX3, SLC17A6, SLC1A1, SLC30A10, SLC30A8, SLC32A1, SLC40A1, SLC5A1, SLC6A1, SLC6A17, SLC6A5, SLC8A3, SLIT1, SLIT2, SMARCD3, SMPD3, SNAP25, STMN2, STXBP1, SV2C, SYN1, SYNJ1, SYT1, SYT4, TAC1, TAL1, TFAP2B, TFAP2E, TGFB2, TH, TNC, TNR, TRH, TRHR, TRIM9, TTC3, UCN, ULK2, UTS2, VAMP2, VAX2, VWC2, VWC2L, WNT7B, ZEB2
Column: mmc2.xlsx-Table_S1A-Unnamed_62

Genes (181): ABCA12, AFF2, ARHGAP24, ARID5B, BRS3, C2CD2L, CACNA1D, CACNA1I, CACNG3, CACNG4, CAMK2B, CARTPT, CDH11, CDH13, CDH8, CDKL2, CHAT, CHRM1, CHRNA2, CHRNA4, CHRNB2, CHRNB3, CLCN4, CLIP3, CNGA3, CNR1, CNTFR, CNTN1, CNTN2, CPE, CPLX3, CPNE6, CRH, CRHBP, CRHR1, CTNNA2, CYP26B1, CYP4A11, DGKI, DIO3, DLL4, ENPP2, EPHA3, EPHA5, FGF13, FGF14, FLRT3, FOXA1, GABBR2, GABRA2, GABRA4, GABRB1, GABRG1, GAD1, GLRA3, GLRB, GNG3, GRIA1, GRIK2, GRIN1, GRIN2B, GRIN2C, GRIN3A, GRM7, HSF4, HTR3B, IL1RAPL1, INSM1, IRX3, KCNC4, KCNIP1, KCNJ6, KCNK10, KCNK4, KCNMA1, KCNQ3, KCNS2, L1CAM, LMX1B, MAPK10, MMP28, NCS1, NDRG1, NEURL1, NLGN3, NMUR2, NOG, NPNT, NR2F1, NRCAM, NRG1, NRXN1, NRXN2, NSF, NTM, NTN1, NTRK1, ONECUT2, OPRM1, OTC, PAK3, PALM, PAX6, PCDH15, PCDH17, PCLO, PCP4, PLCE1, PLXNA2, PLXNA4, POU3F2, POU3F3, PPARG, PPP2R5B, PRKN, PROX1, PTGER3, PTPRM, PTPRO, RAPGEF4, RASGRP3, RPE65, RUFY3, S1PR1, SARM1, SCN2A, SCN2B, SCN3A, SCN3B, SCN9A, SCRG1, SEMA3E, SERPINI1, SGCZ, SHC2, SIX2, SLC10A5, SLC16A14, SLC1A1, SLC1A2, SLC1A4, SLC30A10, SLC30A8, SLC32A1, SLC40A1, SLC45A2, SLC6A1, SLC6A5, SLC8A1, SLC8A3, SLC9A6, SNAP25, SNCA, SNCB, SNCG, SOBP, SOX1, SOX6, SYN2, SYNE1, SYNJ1, SYT5, TAC1, TAS2R19, TENM4, TFAP2B, TGFB2, TLR9, TNR, TPBGL, TRH, TRHR, TRPC3, UCN, UTS2, VAMP2, WNT5B, WNT7A, WNT9B, ZEB2, ZFPM2
Column: mmc2.xlsx-Table_S1A-Unnamed_63

Genes (174): AKAP6, ALDH5A1, ATP13A4, CACNA1E, CACNG2, CADM1, CALY, CARTPT, CD163, CDH13, CGREF1, CHRM2, CHRNA4, CHRNB2, CLSTN3, CNTN1, CNTN2, CPE, CPEB3, CPNE6, CRHR1, CX3CL1, CXCR4, DCC, DGKI, DMTN, DRD2, DRGX, DSCAM, EBF3, ELAVL4, ENPP2, EPHA5, FAT4, FGF14, FLRT1, FOXD4, GABRA1, GABRA3, GABRA6, GABRB2, GABRG2, GNG3, GPR149, GPR37L1, GPR6, GRIA1, GRIA2, GRIN1, GRIN2B, GRIN3A, GRM7, HCRT, HEY1, HTR2A, HTR3B, IGF1, IL1RAPL1, IL22, ILDR2, KALRN, KCNA2, KCNIP4, KCNJ9, KCNK9, KCNMA1, KCNMB2, KCNS2, LGI1, LHX1, LRRC4B, LRRN3, LYST, MAB21L1, MESP1, MGLL, MRAS, MTSS1, NAPB, NDRG4, NEGR1, NFIX, NGB, NKX2-2, NOG, NPAS3, NPNT, NRG1, NRXN1, NRXN2, NRXN3, NSF, NTRK1, NTRK2, NXPH1, OMG, ONECUT1, OTC, P2RX6, PAK3, PALM, PAX6, PCDH8, PCLO, PCP4, PDE4B, PIK3R1, PLA2G5, PLXNA2, PLXNA4, POU3F3, POU4F1, PPARG, PPP3CC, PREPL, PRKCE, PRKN, PROX1, PTGER3, PTGFR, PTPRO, RAPGEF4, RELN, RGS6, RXFP3, S100B, SCHIP1, SCN2B, SCN3A, SCN3B, SCN7A, SEMA3C, SEZ6, SHANK1, SIDT1, SKOR1, SKOR2, SLC1A2, SLC32A1, SLC4A10, SLC5A7, SLC6A7, SLC7A9, SLC8A1, SLC9A6, SLIT2, SMPD3, SNAP25, SNAP91, SNCA, SOX1, SOX18, SRPX2, SYN1, SYNE1, SYNGR1, SYT1, SYT5, TAC1, TBX2, TFAP2A, TFAP2B, TGFB2, TH, TIGIT, TLX3, TMEM163, TRPC3, TRPM8, UCN, UTS2, VGF, WNT7A, WNT7B
Column: mmc2.xlsx-Table_S1A-Unnamed_64

Genes (179): ABCA12, ABCC9, ATP13A4, ATP6V0E2, BHLHE22, BSN, CACNG4, CALY, CAMK2A, CAMK2B, CARTPT, CBLN2, CDKN2C, CHRM5, CHRNA4, CHRNA6, CHRNB2, CHRNB3, CLCN4, CLXN, CNGA3, CNGB1, CNR1, CNTNAP4, COL3A1, CPE, CPEB3, CPLX1, CRH, CRHBP, CSPG5, DCC, DCN, DDC, DLL4, DNM3, DPP6, DRD2, DSC1, ENPP2, EPHA8, ERBB4, FLRT3, FRMPD4, GABBR2, GABRA2, GABRA4, GABRB1, GABRB2, GABRG1, GABRG3, GLRA1, GPR101, GPR12, GPR37L1, GPR6, GRIA1, GRIA2, GRIA4, GRIK1, GRM1, GRM3, GSX1, GUCY1A1, HCRT, HES5, HEY1, HSPB7, HTR2A, HTR3B, HTR5A, ID4, IGF1, KCNA6, KCNB1, KCNB2, KCNIP4, KCNJ16, KCNK3, KCNK4, LAMA4, LGI1, LHX2, MAPK11, MGLL, NALCN, NCS1, NDRG4, NEURL1, NKX6-1, NMUR2, NR2E1, NR2F2, NR4A2, NR4A3, NRG2, NRSN1, NRXN1, NRXN2, NTM, NTN1, NTRK2, NTSR1, OCM, OLFM4, OR51E2, OTP, P2RX6, PALM, PAX2, PAX5, PCDH7, PCLO, PCP4, PCSK1, PCSK2, PDE4B, PEX5L, PITPNM3, PLCE1, PLXNA4, POU3F2, POU4F1, POU4F2, PPP2R5B, PRKCE, PRKN, PRRX1, PTGER3, PTPRN, PYGO1, RAPGEF4, RARB, RASGRF1, RASGRP3, RCAN2, RELN, RSAD2, RYR3, SCGN, SCN1A, SCN3A, SCN3B, SCN7A, SCN9A, SEMA6D, SGCD, SHANK1, SHC2, SHH, SKOR1, SLC10A5, SLC17A6, SLC1A3, SLC30A8, SLC43A2, SLC45A1, SLC6A1, SLC6A11, SLC8A3, SLIT1, SMPD3, SNCG, STXBP1, SYN2, SYNE1, SYT4, TAC1, TF, TLX1, TMOD2, TRH, TRPC3, VGF, VWC2L, WNT4, WNT7B, WNT9B, ZEB2
Column: mmc2.xlsx-Table_S1A-Unnamed_65

Genes (171): ABCA12, ACSL5, AHNAK2, ARNT2, BARHL2, BMP8A, CACNA1I, CACNG3, CACNG4, CADM1, CAMK2B, CASQ2, CHODL, CHRM1, CHRNA4, CHRNB2, CHRNB3, CNGA3, CNR1, CNTFR, CNTN1, CPE, CRH, CRHBP, CRHR1, CTNND2, CXCR4, CYP4A11, DCC, DDC, DKK1, DNER, DPP6, DRD2, DSC1, DSCAM, EBF2, EPHB1, FGF13, FLRT1, GABBR2, GABRA1, GABRA3, GABRA6, GABRB2, GABRG2, GABRR1, GATA3, GLRA3, GLRB, GNG3, GPR12, GPR37L1, GRIA2, GRIA4, GRIK1, GRIK2, GRIN2B, GRM7, HCRT, HES5, HES7, HOPX, ID4, IGF1, IRX3, KCNC2, KCNH3, KCNIP1, KCNK3, KIAA0319, KIF26B, L1CAM, LUM, MMP28, MXD1, NALCN, NCS1, NEURL1, NLGN3, NMUR2, NNAT, NOG, NR2E1, NRG1, NRG2, NRGN, NRXN1, NRXN2, NTRK1, OMG, PAK3, PALM, PALMD, PAPPA, PAX2, PAX6, PBX3, PCDH7, PCDH8, PCLO, PCSK1, PDE1A, PDE1C, PDE4D, PEX5L, PGM5, PIK3R1, PLA2G5, PLXNA2, POU3F3, PRKCE, PRKN, PROX1, PTGER3, PTPRM, PTPRN2, RAB3C, RAPGEF4, RARB, RHCE, RIMS1, RRAGB, RSAD2, RXFP3, S100B, SCGN, SCN2A, SCN7A, SGCG, SGIP1, SHANK1, SHH, SIX3, SLC1A1, SLC1A4, SLC30A10, SLC45A1, SLC5A7, SLC6A17, SLC8A1, SLC8A3, SLC9B2, SLIT2, SNAP25, SNAP91, SORCS3, SRCIN1, STOML1, SYBU, SYNPR, SYP, TCIM, TENM4, TF, TLR9, TNR, TRH, TRIM9, TRPC7, UCN, ULK2, VAMP2, VAX2, WNT7A, WNT9B, XPR1, ZBTB16, ZEB2, ZFPM2, ZNF536
Column: mmc2.xlsx-Table_S1A-Unnamed_66

Genes (167): ABCA12, ABCC11, ABCC9, ACSL5, AKAP6, ARHGAP24, ATXN1, C2CD2L, CACNA1C, CACNG2, CARTPT, CDH11, CDH13, CDH8, CEMIP, CGA, CHRM2, CHRNA2, CHRNB2, CNGA3, CNR1, COL3A1, CPE, CPNE6, CRHBP, CRHR1, CYP26B1, DCC, DGKI, DNAJC6, DPP6, DRD1, DSCAM, ENPP2, EPHB3, FFAR4, GABRA1, GABRA2, GABRA4, GABRB1, GABRG1, GABRG3, GAD1, GLRA1, GNAO1, GPR101, GPR6, GPR68, GRIA4, GRIK1, GRIK2, GRIN1, HBEGF, HCRT, HES5, HEY1, HTR2A, IGF1, IL13RA2, IL1RAPL1, KCNA2, KCNB1, KCNC4, KCNK3, KCNK4, KCNK9, KCNMA1, KIF26B, L1CAM, LAMA4, LMTK1, LMX1A, MAPK11, MAPRE3, MMD2, MTSS1, NALCN, NCKAP1L, NCS1, NDFIP1, NEUROD6, NFASC, NKX2-2, NLGN3, NRG1, NRG2, NRG3, NSF, NTN1, NTRK1, NTRK2, OMG, OPRM1, PALM, PAX2, PAX3, PAX6, PCDH8, PCDH9, PDE1C, PDE4B, PEX5L, PIRT, PLXNC1, PODXL2, POU3F2, PPARG, PRKCE, PRKN, PTGFR, PTPRN, PTPRO, PTPRQ, RAB36, RAB3A, RAPGEF4, RASGRP3, RELN, RGS6, RIMS1, RIPPLY2, RUFY3, RYR3, SCN2B, SCN3B, SCN9A, SEMA3E, SGCD, SGCZ, SHANK1, SHH, SHOX2, SIDT1, SLC30A4, SLC40A1, SLC45A2, SLC5A1, SLC8A1, SLC8A3, SLC9A6, SLIT1, SLIT2, SMOC1, SMPD3, SNAP91, SORCS3, SYP, SYT1, SYT16, TAS2R19, TBX2, TFAP2B, TGFB2, TH, TLR9, TLX3, TMOD2, TNFRSF9, TRHR, TRPM8, TSC22D3, UCN, WNT5B, WNT7A, WNT7B, ZEB2, ZNF703
Column: mmc2.xlsx-Table_S1A-Unnamed_67

Genes (158): ARNT2, ASIC4, ATP13A4, ATP6V0E2, BARHL2, BHLHE22, CACNA1C, CAMK2A, CBLN1, CDH11, CHD5, CHRNA4, CLIP3, CLSTN2, CNGB1, CNR1, CNTFR, CNTN1, CNTN2, CNTN4, COL3A1, CPNE6, CRH, CRHR1, CTSS, CXCR4, CYP26B1, DCN, DMRTA2, DRD1, DRD2, DRGX, DTX1, EFCC1, ELAVL4, ERBB4, FGF1, FGF13, FGF14, FOXA1, FRMPD4, GABRA1, GABRA2, GABRA3, GABRA6, GABRB2, GABRG2, GABRR1, GAD2, GLRA2, GPR12, GRID1, GRIK2, GRIK4, GRIN1, GRIN3A, GRM1, HBEGF, HCRT, ID4, IGF1, IL1RAPL1, KCNA3, KCNA6, KCNB1, KCNC2, KCNK4, KCNMA1, KCNMB2, KCNQ3, KNCN, LGI1, LHX1, LHX2, LMTK1, LRRTM2, LUM, MAPK11, MTSS1, NDRG4, NEURL1, NKX6-1, NLGN3, NPNT, NRG1, NRG2, NRXN1, NRXN3, NTM, NTRK2, NTSR1, OLFM3, OPCML, OPRL1, OR2L2, OR51E2, PAX2, PAX6, PCDH9, PDE4B, PDE4D, PLXNA2, POU3F2, POU4F1, PPARG, PPARGC1A, PPP2R5B, PRDM8, PRKN, PROX1, PTGER3, PTPN5, PTPRN, PTPRN2, RGS6, RGS7, RHCE, RUFY3, RYR3, S100B, S1PR1, SCN1A, SCN3A, SCN3B, SEMA3C, SGCG, SHOX2, SIDT1, SIRT2, SIX2, SLC30A10, SLC30A8, SLC5A7, SLC6A1, SLC6A17, SLC8A3, SLC9A2, SLIT2, SNAP25, SNAP91, SPOCK1, STOML1, STXBP1, TAL1, TFAP2B, TGFB2, TRH, TRIM9, TRPC3, TRPC7, TTC3, UTS2, VAX2, VGF, WNT4, XPR1, ZEB1, ZEB2
Column: mmc2.xlsx-Table_S1A-Unnamed_68

Genes (172): AFF2, AKAP6, AKR1C1, ATP10B, ATP13A4, BBS5, CACNA1D, CACNG3, CALY, CAMK2B, CARTPT, CASQ2, CDH11, CDH13, CDKN2D, CEMIP, CHAT, CHD5, CHN2, CLSTN3, CNGA3, CNGB1, CNR1, CNTN1, CNTN2, CNTN4, COL3A1, CPNE6, CRHBP, CX3CL1, CXCR4, CYP26B1, CYP4A11, DDC, DKK1, DKK3, DNM3, DPP6, DRD2, DRD5, EGR3, ENPP2, EVI5L, FAT4, FGF5, FMN2, GAB2, GABBR2, GABRA2, GABRA3, GABRA4, GABRB1, GABRG1, GABRG3, GLRA1, GLRB, GNG2, GPM6A, GPR37L1, GPR68, GRIA1, GRIK1, GRIK2, GRIN1, GRM1, HCRT, HES5, HTR2A, HTR3B, IGF1, IL1RAPL1, IRX3, KCNA2, KCNA4, KCNB2, KCNC2, KCNC4, KCNIP4, KCNK3, KCNK4, KCNMB2, KCNS2, KNCN, L1CAM, LMX1B, MACROD2, MGLL, NCALD, NEURL1, NLGN3, NMUR2, NNAT, NOG, NR4A3, NRG2, NRG3, NRXN1, NRXN3, NTN1, NTN4, NTSR1, OCM, OLFM4, OMG, ONECUT2, ONECUT3, OPRM1, PAK3, PALMD, PAX2, PBX3, PCDH17, PCP4, PDE1B, PIK3R1, PLCB1, PLXNA4, POU3F2, POU3F3, POU4F2, PPARGC1A, PROX1, PRSS56, PTGER3, PTGFR, PTPRE, PTPRM, PTPRN2, PTPRO, RAB3C, RARB, RBP4, RELN, ROBO2, RSAD2, SCGN, SCN2A, SCN3B, SCN7A, SHC2, SIRT2, SKOR1, SKOR2, SLC18A3, SLC30A10, SLC30A8, SLC43A2, SLC5A7, SLC6A7, SLC8A1, SLC9A2, SMPD3, SNCA, SOX1, SRCIN1, SV2B, SYT1, TAC1, TBX2, TCIM, TENM4, TF, TPBGL, TRH, TRIM67, TRPM8, TTC3, UCN, UTS2, VAMP2, WNT7A, XPR1
Column: mmc2.xlsx-Table_S1A-Unnamed_69

Genes (167): ABCA12, AKAP6, ALDH5A1, ASIC4, C2CD2L, CACNA1D, CACNA1E, CACNG2, CACNG4, CADM1, CDHR2, CDK5R2, CDKN2D, CHAT, CHRM1, CHRNA2, CHRNB2, CLVS2, CNGA3, CNGB1, CNTFR, COL3A1, CPEB3, CPNE6, CRHR1, CXCR4, DCX, DGKB, DLG2, DRD1, DSCAM, EGR3, EID2B, ENPP2, ENPP3, EPHA3, EPHA5, EPS8, ERC2, EVI5L, FAM228B, FGF9, FOXP2, GABRA3, GABRA4, GABRA6, GABRB2, GABRG2, GABRR1, GDPD5, GLRA2, GLRA3, GNAO1, GNAT3, GPM6A, GRIK1, GRIK2, GRIN1, GRIN2B, GRIN3A, HCRT, HSPB7, IL22, ILDR2, KCNA3, KCNA6, KCNB1, KCNC4, KCNIP1, LBX1, LGI1, LHFPL5, LHX1, LMTK1, LMX1A, MACROD2, MAPK11, MARCHF1, NCKAP1L, NEUROG2, NMUR2, NOG, NR2E1, NRXN1, NRXN2, NRXN3, NTN1, NTRK1, ONECUT2, OPRM1, OR2L2, PAK3, PALM, PAX6, PCDH8, PCLO, PDE1A, PDE4B, PEX5L, PID1, PIRT, PITX2, PLCB1, PLXNA2, PLXNA4, PMP2, PODXL2, POU4F1, PPARG, PPP2R5B, PRKCE, PRRX1, PTGER3, PTPRE, PTPRH, PTPRO, RAB3A, RARB, RASD1, RASGRF1, RELN, RFX4, RGS6, RIMS1, ROBO2, RUSC2, S1PR1, SCN2B, SDC3, SEMA6D, SHANK1, SHOX2, SLC16A6, SLC17A6, SLC26A1, SLC30A10, SLC6A11, SLC8A1, SLC9A6, SLC9B2, SNCA, SNCG, SOX5, SRPX2, SYBU, SYT11, SYT4, SYT7, TAC1, TERF2IP, TF, TFAP2A, TFAP2B, TLR10, TLR9, TMC2, TMOD2, TRIM9, TRPC3, TRPC7, UCN, VAMP2, VGF, WNT4, WNT7A, WNT7B, ZCCHC18
Column: mmc2.xlsx-Table_S1A-Unnamed_70

Genes (167): ABCC9, ACSL6, ATP13A4, BMP8A, CALB2, CDH11, CDH8, CEMIP, CERCAM, CGA, CHODL, CHRNA4, CHRNB2, CHRNB3, CLSTN3, CNGA3, CNR1, CNTN1, CNTN2, COL19A1, CPE, CPLX1, CPLX2, CRH, CTNNA2, CTNND2, CYP4A11, DCC, DGKG, DLL4, DMTN, DRD1, DRD2, DRGX, DSCAM, ELAVL4, ENPP3, ERC2, FGF1, GAB2, GABBR2, GABRA4, GABRA6, GABRB1, GABRG1, GABRG3, GAD2, GLRB, GPR52, GPR68, GPR85, GRIA1, GRIK2, GRIK3, GRIN2B, GRIN2C, GRIN3A, GRM1, HELT, HOPX, HRH1, HTR2A, ID4, IGF1, KCNA4, KCNB1, KCNB2, KCNC2, KCNIP1, KCNIP4, KCNK9, KCNMA1, KIFC3, KNCN, LGI1, LMTK1, LMX1B, LRRTM2, LYST, MMD2, NCALD, NDFIP1, NEURL1, NEUROD6, NEUROG2, NOG, NPNT, NR2F1, NR4A3, NRCAM, NRG2, NRSN1, NRXN3, NTRK2, OPRL1, P2RX6, PALM, PCP4, PDE1C, PDE4D, PIK3R1, PLCB1, PLXNA2, PLXNA4, PLXNC1, POU4F1, POU4F2, PRDM8, PRELP, PRKCE, PRKN, PTPRE, PTPRM, PTPRN, PTPRO, RAB3A, RAPGEF4, RASGRP3, RBP4, RGS6, RUFY3, RYR3, SCGN, SCN1A, SCN3A, SCN9A, SEZ6, SFTPC, SHC2, SIRT2, SKOR2, SLC16A14, SLC17A6, SLC1A4, SLC26A1, SLC30A4, SLC40A1, SLC6A17, SLC8A1, SLC8A3, SLC9A6, SLIT1, SNAP25, SNAP91, SV2B, SYT5, SYT7, TBX2, TFAP2B, TGFB2, TMOD2, TNR, TP53INP2, TRHR, TRIM9, TRPC7, TRPM8, UCN, ULK2, UTS2, VAMP2, VGF, VHLL, WLS, WNT7B, WNT9B, ZEB1
Column: mmc2.xlsx-Table_S1A-Unnamed_71

Genes (162): ABCC9, ACSL6, APC2, ATXN1, BARHL2, C2CD2L, CACNA1C, CACNG3, CACNG4, CDH13, CEMIP, CHAT, CHRM1, CHRM5, CHRNA4, CHRNB2, CLSTN2, CNR1, CNTN2, COL3A1, CPEB3, CRH, CRHBP, CTNNA2, CTNND2, CUBN, CXCR4, DCC, DCX, DKK1, DLG2, DLL3, DLL4, DMTN, DRD2, DRGX, EN1, ENPP2, EPHB3, ESRRB, FAM107A, FGF14, FGF5, GAB2, GABBR2, GABRA6, GABRB1, GABRB2, GABRG2, GABRR1, GALNT9, GATA3, GNG2, GPR101, GPR21, GPR52, GPR68, GPR85, GRIA1, GRIA2, GRIK1, GRIN1, GRIN2B, GRIN2C, GRM1, GRM5, HES5, HSPA6, HTR2A, ID4, KALRN, KCNA6, KCNB1, KCNC1, KCNC4, KCNK10, KIF26B, KY, L1CAM, LGI1, LHX1, LMTK1, LRRTM2, MAB21L1, MAPK10, MAPK11, MSTN, NCAN, NDFIP1, NDRG4, NLGN3, NOG, NR2F2, NRCAM, NRG1, NRG2, NRXN1, NTM, NTN1, NTSR1, OPRL1, OPRM1, OR51E2, PAK3, PAX2, PCLO, PDE4B, PDE4D, PEX5L, PID1, PITPNM3, PLCH2, PLCL1, PLXNA4, PLXNC1, POU3F2, PPARG, PRKN, PROX1, PTPRH, PTPRN, PTPRN2, PTPRR, RAB27B, RGS6, RHCE, ROBO2, RYR3, S100B, SCHIP1, SCN2A, SCN3B, SCN7A, SEMA3E, SEPTIN5, SHANK1, SKOR1, SLC32A1, SLC4A10, SLC5A1, SLC6A1, SLC6A17, SLC8A1, SLC8A3, SLC9A2, SLIT1, SLIT2, SNCA, SOX1, SRCIN1, STX1B, SYBU, SYN1, SYT1, TAC1, TF, TGFB2, TRPC3, TSPAN19, UTS2, VAMP2, VAX2
Column: mmc2.xlsx-Table_S1A-Unnamed_72

Genes (154): ALDH5A1, ASIC4, ATP9A, BHLHE22, C2CD2L, CACNG2, CACNG3, CASQ2, CEMIP, CHAT, CHRM2, CHRNA4, CHRNB2, CHRNB3, CLSTN3, CNR1, CNTN1, CNTN2, CNTN4, CRH, CRHBP, CRHR1, CX3CL1, DLG2, DMTN, DNM3, DRD1, DRD2, DRGX, DSCAM, ENPP2, EPHA10, EPHB3, ERBB4, ERC2, ESRRG, EVI5L, FFAR4, FGF9, GABBR2, GABRB1, GABRB2, GABRG1, GABRG3, GLRA1, GLRA3, GNG3, GPM6A, GPR52, GREM2, GRIA1, GRIA2, GRIA4, GRIK1, GRIK4, GRIN1, GRIN2B, GRM1, GRM7, HES5, HPCAL4, HTR2A, IGF1, IL13RA2, IQSEC3, KCNB1, KCNB2, KCNC2, KCNC4, KCNK3, KCNMB2, LBX1, LHX2, LIN7B, LMX1A, MAPK10, MGLL, NCAN, NGB, NPAS3, NRG2, NRG3, NRGN, NRN1, NRXN2, NTN1, OCM, OPRM1, P2RX6, PALM, PAX2, PAX6, PCDH17, PDE1B, PDE4B, PDE4D, PLXNA4, PODXL2, POU4F1, PRELP, PROX1, PTGER3, PTPRM, PTPRN2, PTPRO, RAB3A, RAB3C, RAPGEF4, RARB, RASGRP3, RBP4, RELN, RIMS1, SCGN, SCN2B, SDC3, SEMA3E, SEPTIN5, SHANK1, SHC2, SKOR2, SLC1A1, SLC30A8, SLC40A1, SLC45A2, SLC6A5, SLC8A1, SLC8A3, SLC9A2, SLC9B2, SMPD3, SNAP25, SNCA, SNCG, SOBP, SOSTDC1, SOX18, SYN2, SYT4, TAC1, TAS2R19, TENM1, TFAP2A, TFAP2B, TGFB2, TH, TLX3, TNR, TPBGL, TSPAN19, UTS2, VPS9D1, ZEB2, ZNF536
Column: mmc2.xlsx-Table_S1A-Unnamed_73

Genes (146): ACSL6, AGAP2, AKAP6, ATP6V0E2, CACNA1D, CACNG2, CBLN1, CCL25, CHN2, CHRM1, CHRNA4, CHRNB2, CLIP3, CNTN1, CPEB3, CRHBP, CRHR1, CTNNA2, DCC, DDN, DIO3, DNM3, DRD1, DRD2, DRGX, ELAVL4, EPHA3, ESRRB, FBLN5, FOXA1, GABRB2, GABRG1, GABRG2, GABRR1, GLRA1, GLRA2, GNG3, GPR37L1, GPR52, GPR6, GPR68, GRIA4, GRID1, GRIN1, GRM3, GRM5, HBEGF, HCRT, HES5, HEY1, KALRN, KCNB1, KCNB2, KCNC1, KCNC2, KCNC4, KCNH3, KCNIP1, KCNMA1, KCNMB2, LGI1, LMX1B, LRRTM1, MYO16, NCAN, NDFIP1, NEUROD4, NLGN3, NMUR2, NOG, NRG1, NRSN1, NRXN1, NTN4, OCM, PAX6, PAX7, PCLO, PID1, PITPNM3, PLCB1, PLXNA2, POU2F2, POU3F2, POU4F2, PPARG, PPARGC1A, PRKCE, PRKN, PROX1, PTGDS, PTGER3, PTGFR, PTPRN2, PTPRR, RAB27B, RAB3A, RAB3C, RBFOX1, RBP4, RELN, RHCE, RSAD2, RXRG, SARM1, SCN1A, SCN3A, SCN3B, SCN9A, SEMA6D, SEPTIN5, SEZ6, SHANK1, SIAH3, SIX2, SLC17A6, SLC18A3, SLC1A2, SLC30A10, SLC40A1, SLC8A1, SLC8A3, SLIT2, SMARCD3, SNCA, SNPH, SORCS3, SRCIN1, SRPX2, STXBP1, SV2B, SYBU, SYNGR1, SYP, TENM4, TF, TFAP2B, TFAP2D, TH, TMC2, TNR, TRPC7, UTS2B, VAX2, VWC2, WNT4
Column: mmc2.xlsx-Table_S1A-Unnamed_74

Genes (143): AKAP6, AKR1C2, CAMK2A, CDHR2, CEMIP, CHRM1, CHRM2, CHRNB2, CLCN4, CNR1, CNTN1, COL3A1, CPE, CPLX3, CRB1, CRH, CRHR1, CTNNA2, CTNND2, CX3CL1, CYP2E1, DCC, DCX, DMRTA2, DNM3, DRD1, DRD2, DRD5, ENPP2, EPHA5, ERBB4, FGF13, FGF14, FOXA1, GABRG1, GABRG2, GABRG3, GAD2, GLIS3, GLRB, GPR12, GPR6, GPR68, GRIA1, GRIK1, GRIN1, GRIN2B, GRM5, GSG1L, HCRT, HTR3B, ITGB8, KCNB1, KCNB2, KCNC2, KCND3, KCNH3, KCNK9, LHX2, LHX5, LMTK1, LMX1A, LRRTM2, MARCHF1, MASP1, MESP1, MGLL, NCAN, NEURL1, NLGN3, NMUR2, NRCAM, NSF, NTN1, OPTN, PAX2, PBX3, PCDHB14, PCP4, PDE1B, PEX5L, PIK3R1, PLCXD3, PLXNA4, PLXNC1, POU4F1, PPARG, PRSS3, PTGDS, PTGER3, PTPN5, PTPRO, PTPRQ, RAB27B, ROBO2, RYR3, S1PR1, SCN1A, SCN2A, SCN3B, SCN7A, SEMA3C, SEMA3E, SEPTIN3, SERPINI1, SEZ6, SEZ6L, SGCZ, SHH, SIRT2, SLC1A3, SLC22A4, SLC26A1, SLC30A4, SLC32A1, SLC40A1, SLC43A2, SLC45A1, SLC45A2, SLC4A10, SLC8A3, SLC9A2, SLC9A6, SNAP25, SNPH, SPOCK1, STX1B, STXBP1, SYT1, SYT7, TAC1, TFAP2B, TGFB2, THRA, TMEM163, TMOD2, TPBGL, TRHR, TTC3, ULK2, UTS2, VWC2, WNT7A
Column: mmc2.xlsx-Table_S1A-Unnamed_75

Genes (142): ABCA12, ARHGAP24, ASIC4, ATXN1, BHLHE22, C2CD4A, CACNG3, CADM1, CAMK2B, CDH11, CEND1, CGA, CHL1, CHRM1, CHRM2, CHRM5, CNTFR, CNTN1, COL3A1, CPEB4, CPNE6, CRH, CRHBP, CTNNA2, CXCR4, CYP26B1, CYP4A11, DCLK2, DCX, DDC, DMTN, DPP6, DRD2, DRD5, EBF1, EPHA8, GABBR2, GABRG2, GABRG3, GABRR1, GLRA1, GNAO1, GPR12, GPR37L1, GPR52, GRIA2, GRIK2, GRIN2B, GRIN2C, GRIN3A, GRM5, GSG1L, GUCY1A1, HOPX, IRX3, KALRN, KCNC4, KCNF1, KCNIP1, KCNIP4, KCNK10, KCNK4, KCNMB2, KNCN, LMTK1, LYST, MAPK10, MAPK11, MAPK8IP2, MLC1, NCS1, NGB, NLGN3, NOG, NR2E1, NRG1, NRN1, NRXN1, NRXN3, NTN4, OCM, OLFM3, OR2L2, PALM, PAX3, PCDHB11, PCP4, PLXNA2, PLXNA4, POU3F2, POU4F2, PPARGC1A, PRELP, PRKCE, PROX1, PRRX1, PTGER3, PTPRE, PTPRR, RAB3A, RARB, RASGRP3, RBP4, RELN, ROBO2, RYR3, S100B, SCN2A, SCN2B, SDC3, SELPLG, SEMA3C, SEMA3E, SH3GL2, SHISA7, SHOX2, SLC17A6, SLC18A3, SLC1A1, SLC1A4, SLC26A1, SLC30A4, SLC43A2, SLC45A2, SLC8A1, SLC9B2, SLIT2, SNCA, SYT11, SYT4, TGFB2, TRHR, TRPC3, UTS2, VAMP2, VPS9D1, WLS, WNT4, WNT7A, WNT7B, ZEB1, ZEB2
Column: mmc2.xlsx-Table_S1A-Unnamed_76

Genes (140): ARHGAP24, CACNG2, CACNG3, CACNG4, CAMK2A, CHAT, CHODL, CHRM2, CHRM5, CHRNA2, CHRNB2, CNTN1, CNTN2, COL3A1, CPEB3, CPNE6, CRHBP, CRHR1, CXCR4, CYP2E1, DCC, DDC, DGKI, DMTN, DNER, DRD1, DRD5, DRP2, DSCAM, ENPP2, EPHA3, EPHA5, EPHB1, GABRG3, GABRR1, GATA3, GLRA1, GLRA2, GNAO1, GNG2, GRIA4, GRIK2, GRIK3, GRIN1, GRM1, GRM7, GUCY1B1, HCRT, HTR2A, KCND3, KCNH1, KCNJ2, KCNK9, KIAA0319, KNCN, LGI1, LHFPL5, LHX2, LMTK1, MAPK10, MAPK8IP2, MSTN, NALCN, NCAN, NGB, NLGN3, NPNT, NRG2, NRXN1, NTRK1, ONECUT2, OPRL1, PAX6, PCDHB10, PDE4B, PIK3R1, PITX2, PLA2G5, PLCB1, PLXDC1, POU4F2, PPARG, PRKCE, PRKN, PROX1, PTGER3, PTPRE, PTPRO, PTPRQ, RAB27B, RELN, RFX4, RUFY3, S100B, S1PR1, SCGN, SCN2B, SCN3A, SCN9A, SEMA6D, SHANK1, SHC2, SHH, SIDT1, SKOR2, SLC1A2, SLC22A4, SLC26A1, SLC30A10, SLC40A1, SLC43A2, SLC5A1, SLC8A3, SLC9B2, SLIT2, SMPD3, SNCA, SNPH, STMN2, STX1B, SYT5, TAC1, TAL1, TBX2, TH, TMEM145, TMEM35A, TNR, TRH, TRPC3, TSHZ1, UCN, ULK2, UTS2, VAMP2, WNT4, WNT7A, WNT9B, ZEB2, ZNF703
Column: mmc2.xlsx-Table_S1A-Unnamed_77

Genes (147): ABCA10, ABCA12, ABLIM3, ANKS1B, ARID5B, ARNT2, ASIC4, ATP6V0E2, B3GNT4, BARHL2, BMP8A, CACNG2, CADM1, CAMK2B, CDHR2, CHRM1, CHRM5, CHRNA2, CHRNA4, CNGA3, CNTN2, COL3A1, CPLX1, CRHR1, CTNNA2, CTSS, CX3CL1, DCC, DDC, DLL4, DMTN, DNM3, DRD1, DRD2, DRGX, DSCAM, DUSP4, ELAVL4, EPB41L1, EPHA3, EPHB3, ERC2, FLRT3, GABRA1, GABRR1, GLRA2, GLRB, GNAZ, GPR101, GPR37L1, GRIK1, GRIK4, GRIN1, GRIN3A, GRM1, GRM3, HEY1, HTR2A, IRX3, KCNA2, KCNF1, KCNIP4, KCNJ2, KIF26B, LHX2, LRRC24, MARCHF11, MESP1, MLC1, MLLT11, NEGR1, NEUROD4, NLGN3, NRG2, NRXN1, NRXN2, NRXN3, NTRK2, OPRM1, PAX6, PCDHB9, PCP4, PDE4D, PLXNA4, PPARG, PPP2R5B, PRELP, PRKN, PRRX1, PRSS3, PSD, PTGDS, PTPN5, PTPRM, PTPRN, RAPGEF4, RASGRF1, RELN, RHCE, RPE65, RPH3A, S1PR1, SCN1A, SCN3A, SCN7A, SCRT1, SEMA3E, SEMA6D, SEZ6, SFTPC, SHANK1, SHH, SHOX2, SKOR1, SKOR2, SLC1A3, SLC26A1, SLC32A1, SLC6A1, SLC9A2, SLC9A6, SLIT2, SMPD3, SNAP25, SNAP91, SNPH, SPNS2, STOML1, SYBU, SYN1, SYNPR, SYT4, SYT5, TAC1, TBC1D30, TBX2, TF, TH, TRHR, TRIM67, TRPC7, UCN, VAX2, VWC2, WLS, WNT4, WNT7B
Column: mmc2.xlsx-Table_S1A-Unnamed_78

Genes (140): ABCA9, AKAP6, ALOXE3, ARNT2, ATL1, ATP10B, ATP6V0E2, CAMK2A, CDH13, CEMIP, CHAT, CHODL, CHRM5, CHRNA2, CHRNA4, CHRNB2, CLSTN3, CNR1, CNTN2, CPE, CPLX3, CPNE6, CTNNA2, CTNND2, CX3CL1, DACH1, DCC, DCX, DLG2, DLL3, DMTN, DNM3, DRD1, DRD2, DRD5, DUSP8, EN1, EPHB1, EPHB3, ERBB4, FAT4, FGF1, FGF13, FLRT1, FMN2, GABBR2, GABRB1, GLRA1, GLRB, GNG3, GRIA1, GRIK2, GRIN1, GRM1, GRM7, HBEGF, HES5, HRH1, HTR3B, IL1RAPL1, KCNA2, KCNA3, KCNH1, KCNIP1, KCNJ3, KCNK3, KCNK4, KIFAP3, L1CAM, LHFPL5, LHX2, LMTK1, LRRTM1, LRRTM2, MGLL, MSTN, MTSS1, NCAN, NCS1, NLGN3, NOG, NR2E1, NR4A2, NRG2, NRXN1, NRXN3, NTRK1, PCDHB6, PEX5L, PID1, PIK3R1, PIRT, PLA2G5, PLXNA2, POU3F2, PPARG, PPARGC1A, PRKCE, PTGER3, PTPRE, PTPRO, RAB9B, RBP4, RELN, RGS7, ROBO2, RUFY3, SCN1A, SCN2A, SCN3B, SCN7A, SCN9A, SHC2, SLAMF8, SLC18A3, SLC1A4, SLC26A1, SLC30A10, SLC32A1, SLC6A1, SLC6A7, SLC8A1, SLIT1, SNAP25, STX1B, SYNE1, SYP, SYT5, TAC1, TF, THRA, TLX3, TRPC3, TRPM8, VGF, VPS9D1, WNT4, ZEB1, ZNF536, ZNF703
Column: mmc2.xlsx-Table_S1A-Unnamed_79

Genes (142): ABCA8, ABCC9, ABLIM2, AKAP6, ARHGAP24, BMP8A, CAMK2B, CARTPT, CD163, CHRNA4, CHRNB2, CHRNB3, CLSTN3, CNGB1, CNTN1, CNTN2, COL3A1, CPEB2, CPEB3, CPNE6, CRH, CTSS, CYP2E1, DCC, DDC, DLG2, DLL4, DNM3, DRD1, DRD2, DRD5, DRGX, ELAVL4, EN2, ENPP2, ENPP3, EPHA3, EPHA5, EPS8, ERC2, FAT4, FGF14, FGF9, GAB2, GABRB2, GLRA2, GPM6A, GPR101, GPR21, GPR6, GRIA2, GRIK4, GRIN1, GRIN2B, GRIN3A, GRM3, HSPA6, HTR2A, IGF1, IRX5, KCNA3, KCNA4, KCNH3, KCNJ2, KCNJ5, KCNK9, KCNMA1, KLHL41, LHFPL5, LRRN3, LRTM2, MLC1, MLLT11, NCALD, NCS1, NDRG4, NLGN3, NMUR2, NRG1, NRXN1, NRXN2, NRXN3, NTRK2, OPTN, OR51E2, PAK6, PCDH8, PCP4, PCSK1N, PLXNA4, POU3F2, POU4F1, PRKCE, PTGER3, PTGFR, PTPRM, PTPRN, PTPRR, RARB, RASGRP3, RBP4, RFX4, ROBO2, SCN2A, SCN2B, SCUBE1, SEMA3C, SEMA3E, SEZ6, SGCZ, SHC2, SIGLEC1, SLAMF8, SLC1A1, SLC22A4, SLC26A1, SLC39A12, SLC40A1, SLC6A11, SLC8A1, SLC9A6, SLC9B2, SMARCD3, SMPD3, SNCA, SRCIN1, SV2B, SYBU, SYNE1, SYNGR1, SYT1, TENM4, TF, TFAP2A, TFAP2B, TLR9, TNR, TPBGL, TRIM67, TSPAN1, VSX2, ZEB2
Column: mmc2.xlsx-Table_S1A-Unnamed_80

Genes (138): ARNT2, ATP13A4, ATP6V0E2, BARHL2, CBLN1, CD163, CGREF1, CHAT, CHRNB2, CNGA3, CNR1, COL3A1, CPNE6, CRHBP, CRHR1, CTNNA2, CTSS, CX3CL1, DCN, DCX, DMRTA2, DNM3, DRD1, DRD2, DRD5, DSCAM, EPHA5, EPS8, ERC2, ESRRB, FGF13, FUT7, GABRG2, GDF6, GLRA1, GLRB, GPR12, GPR37L1, GRIA1, GRIA4, GRIN1, GRIN2C, GRIN3A, GRM7, HRH1, HTR2A, IGF1, IL1RAPL1, KCNA4, KCNA6, KCNIP4, KCNJ3, KCNJ6, KCNK4, L1CAM, MAPK8IP2, NAPB, NDFIP1, NEURL1, NEUROG2, NLGN3, NMUR2, NR2F1, NRXN1, NRXN3, NTM, NTRK1, NTSR1, OLFM4, OR2L2, PCDH15, PCDH9, PCLO, PCSK1, PDE11A, PEX5L, PID1, PLA2G5, PLCB1, PLCE1, PLXNA2, POU4F1, POU4F2, PPP2R5B, PRLHR, PRRX1, PTGER3, PTGFR, PTPRN, RAB3C, RAPGEF4, RASGRF1, RASGRP3, RELN, RGR, RGS4, RGS6, RSAD2, RYR3, S1PR1, SCN2B, SCN3A, SCN9A, SCRT1, SEMA6D, SEPTIN5, SEZ6, SHC2, SHH, SLC1A2, SLC22A7, SLC30A4, SLC30A8, SLC45A2, SLC6A1, SLC8A1, SLC8A3, SLIT1, SLIT2, SNAP91, SNCG, SNPH, SPEF2, SYNE1, TAC1, TENM1, TF, TFAP2B, TLX3, TMC2, TPBGL, TRPC7, UTS2, VWC2, WLS, WNT5B, ZBTB16, ZEB1
Column: mmc2.xlsx-Table_S1A-Unnamed_81

Genes (134): AKAP6, ANKS1B, ASIC4, ATP6V0E2, CACNG3, CACNG4, CDH8, CDHR2, CEMIP, CHL1, CHRNB2, CHRNB3, CLSTN3, CNGA3, CNR1, CNTN2, CPEB2, CPNE6, CRHR1, CTNNA2, CTNND2, CXCR4, DACH1, DACT1, DCX, DDC, DLG2, DLL4, DPP6, DRD1, DRD2, EGR3, EPHB1, ERBB4, ESRRG, FGF1, FGF14, FLRT3, FOXA1, GLRA2, GPM6A, GRIA1, GRIK1, GRIK2, GRIN1, GRIN2B, GRIN3A, GRM7, HPCA, IRX3, KCNA6, KCNB1, KCNB2, KCNJ5, KCNJ9, KCNK10, KCNK9, KCNMA1, LHX2, LMTK1, MSTN, NAPB, NDFIP1, NLGN3, NMUR2, NR2F1, NR2F2, NRSN1, NRXN1, NRXN3, NTRK2, OMG, OR2L13, PCLO, PDE1C, PDZD7, PEX5L, PIK3R1, PLXNA4, PLXNC1, POU3F2, POU4F2, PPARG, PRKCE, PTGDS, PTGER3, PTGFR, PTPRE, PTPRM, PTPRN2, RAB27B, RARB, RBP4, RCAN1, RGS6, RGS7, RIMS1, RIPPLY2, SCN3A, SCN3B, SCN7A, SEMA6D, SEPTIN5, SEZ6, SHH, SIRT2, SIX3, SLC10A5, SLC18A3, SLC1A3, SLC30A4, SLC8A1, SLC8A3, SLC9A2, SLIT1, SLITRK6, STMN2, STXBP1, SYBU, SYT7, TAC1, TBX2, TENM4, TF, TGFB2, TH, TMEM35A, TNFRSF9, TNR, UCN, UTS2B, VAX2, WNT4, ZEB2
Column: mmc2.xlsx-Table_S1A-Unnamed_82

Paper: PMC5236011 (part 4 of 14)
